Paper: PMC3540136
Gene lists read by software from the paper's tables and supplementary files (Rummagene). Names were converted to human gene symbols, whatever the organism studied; row order is not kept.

Column: v1.xml-TABLE_3-Unnamed_0
Genes (34): ANKRD28, ARHGDIB, AVPR1A, CAV1, CCK, CHST2, CKB, COL8A1, CRIP1, CSPG4, ECM1, EPHX1, FBLN5, FHL1, FXYD5, GAS6, GREM1, IGFBP5, IL11, IL36R, ITGA11, LRRC32, NPR3, PRRX2, RGS4, RPS6, S100A4, SERPING1, SLC38A1, SLC7A11, SOCS2, THBD, THY1, TNN
